Paper: PMC5744984
Gene lists read by software from the paper's tables and supplementary files (Rummagene). Names were converted to human gene symbols, whatever the organism studied; row order is not kept.

Column: pone.0190275.s009.xlsx-qPCR-Unnamed_1
Caption: Biosystems in a 7300 Real-Time PCR System (Applied Biosystems). Oligonucleotide sequences are listed in **S6 Table**  List of primers used in this study.(XLSX)  Click here for additional data file
Genes (34): MX1, POU5F1, NANOG, LEFTY2, SNAI2, CDH1, LIN28B, CCNA2, TWIST2, CDK1, OCLN, EPCAM, GDF3, HNF4A, CRIPTO, ZFP42, MIXL1, CCNB2, SALL4, CLDN3, OAS1, GFAP, ZEB2, ZEB1, UTF1, MX2, SOX2, FOSL1, TGFB1, DPPA4, SOX17, GAPDH, LIN28A, CRB3

Column: pone.0190275.s009.xlsx-ChIP-PCR-Unnamed_1
Caption: Biosystems in a 7300 Real-Time PCR System (Applied Biosystems). Oligonucleotide sequences are listed in **S6 Table**  List of primers used in this study.(XLSX)  Click here for additional data file
Genes (23): CRIPTO, UTF1, GDF3, FOSL1, ZFP42, NANOG, CLDN3, LIN28A, OCLN, LEFTY2, DPPA4, EPCAM, ZEB1, CDH2, CDH1, SOX2, ZEB2, TWIST2, SALL4, CRB3, SNAI2, LIN28B, TGFB1

Column: pone.0190275.s007.xlsx-Table_S4-Unnamed_4
Caption: MX1, MX2 and inhibited cell cycle related genes (CCNA2, CCNB2, CDK1) (Fig 4A and **S4 Table**)  Gene ontology analysis of gene expression performed in OSKM-infected BJ cells treated with CM272 just before doxycycline induction.(XLSX)  Click here for additional data file
Genes (241): LMNB1, YEATS4, NCAPH, SERPINB2, TPX2, PSG9, HJURP, GINS2, TRIP13, DBF4, PNPT1, LMNB2, RSAD2, H1-5, BUB1B, DNA2, H3C13, PRIM1, EZH2, H2AC13, BLM, CENPI, PLK4, IFIT2, CIP2A, ANXA3, NCAPD2, EDN1, GADD45A, TAP2, CCNB1, SULF2, CKAP2, TRIM21, MCM4, OAS1, TTK, MX2, CENPA, IRF7, ASPM, CENPH, ASF1B, UBE2C, POLE2, DTX3L, NUSAP1, RAD51AP1, CD163L1, STAT1, MDM2, KIF4B, IFI6, PSMB8, RIGI, PRR11, GAL3ST4, TK1, PARP9, MCM10, SLC25A28, KNTC1, SLC16A6, PARP12, BPGM, STAT2, TRIM22, HMMR, EXOSC8, CENPF, PIMREG, H2BC5, FANCD2, ICAM1, GDF15, NCAPG2, CDK1, DEPDC1B, GPSM2, ATP23, MCM7, SPC24, XAF1, SHCBP1, CMPK2, DDX60, BUB1, RRM2B, ETV7, DTL, MELK, ALDH1L2, TDRD7, POLQ, PLK1, HELLS, SKA3, HERC6, CDCA7, KIF23, CDCA2, KIF4A, MCM5, KIF20A, TFPI2, IL13RA2, POPDC1, WDR76, CLU, TRIM59, SAMD9, SP110, PCLAF, AURKB, IQGAP3, IFIT1, CIT, NLGN1, NEK2, NUF2, NSD2, ESCO2, KIF18A, IFIT3, RAD54B, NDE1, KIF2C, NEIL3, ADAR, CPAP, SGO1, DUSP5, SAMD9L, DEPDC1, CDC20, RNF19B, CPNE2, MKI67, SYNE2, TMEM204, CDC6, SMC4, KIF22, EIF2AK2, HLA-E, FOXM1, SCARA3, ISG15, H2BC4, TRIM25, ARHGAP11A, LGMN, SKA1, MCM8, DRAM1, KIF15, GBP1, ENPP1, SLC16A2, MX1, EPRS1, RASGRP3, CKAP2L, NDC80, CDKN3, CPEB2, NCAPG, RRM2, KIF11, DLGAP5, TAP1, OIP5, ANLN, PARPBP, FBXO32, UBE2L6, TRIM14, CCNB2, UBE2T, CLCA2, POLA1, H1-0, SMC2, E2F8, ANP32E, SRGN, MMP3, PLSCR1, H2AC21, USP18, TROAP, CENPW, HACD1, STAT4, SPHKAP, STIL, DDX60L, MPHOSPH9, HERC5, H2AX, INPP5D, ESPL1, SPAG5, XPOT, APOL2, IFI44L, IFI44, NT5DC2, TOP2A, PHGDH, PRC1, CEP55, FANCI, KIF20B, ITGA8, CDC25C, GAS2L3, SAMHD1, KIF24, OAS2, PAPPA, CENPE, BIRC5, AURKA, MAD2L1, KIF14, EXO1, PBK, ECT2, SACK1D, CDCA8, IFIH1, CCNA2, CDA, ATAD5, KNL1, DLX2, PARP14, SPP1, CENPK, OAS3

Column: pone.0190275.s007.xlsx-Table_S4-Unnamed_5
Genes (249): PRR11, DRAM1, MMP3, CDC6, SAMD9, HERC5, NCAPG, IFIT3, DLGAP5, H2BC3, LMNB2, PNPT1, IFI6, POLA1, INPP5D, H3C13, E2F8, CPNE2, PSMB8, H3C11, TRIM59, EXOSC8, TRIP13, OIP5, SACK1D, SMC2, KIF14, H2AC21, ENPP1, H1-5, ANLN, ETV7, DDX60, EPRS1, FANCI, KIF20B, IFIH1, TRIM22, KIF2C, PARP12, CENPF, CDCA7, MCM10, SAMD9L, ASF1B, PIMREG, PCLAF, AURKA, PRIM1, EDN1, SHCBP1, TAP2, ATAD5, ESPL1, TPX2, SGO1, ADAR, NDE1, FANCD2, CDCA2, STAT4, BLM, FOXM1, MCM7, XPOT, ESCO2, RSAD2, POPDC1, DEPDC1, GBP1, ITGA8, PARPBP, PLK4, KIF23, POLE2, ALDH1L2, H2BC14, KNTC1, RRM2B, GAS2L3, KNL1, SMC4, CIP2A, GAL3ST4, OAS1, POLQ, PARP9, IQGAP3, TRIM21, TMEM204, DUSP5, DLX2, HELLS, PHGDH, KIF4B, BPGM, SLC25A28, CMPK2, OAS3, IFI44L, ANXA3, PLK1, CDC25C, SLC16A2, CDC20, HJURP, IFIT2, LMNB1, CDKN3, KIF18A, RRM2, HLA-E, GDF15, SPC24, BUB1B, BUB1, NEK2, CIT, MX2, DTX3L, AURKB, RASGRP3, TTK, TRIM25, GPSM2, SCARA3, H3C8, CENPW, H4C15, NSD2, SYNE2, GINS2, EIF2AK2, SLC16A6, RIGI, DEPDC1B, CDK1, IFI44, CLU, NDC80, WDR76, RAD54B, MAD2L1, NEIL3, CKAP2L, UBE2C, KIF15, SPHKAP, H4C4, IFIT1, CKAP2, PRC1, NLGN1, SULF2, SAMHD1, TFPI2, H3C6, XAF1, SERPINB2, TDRD7, HACD1, SPP1, TK1, MPHOSPH9, UBE2L6, KIF20A, KIF22, APOL2, CCNB1, MDM2, ARHGAP11B, DNA2, SP110, YEATS4, USP18, PLSCR1, SKA3, FBXO32, CD163L1, STAT2, MX1, ATP23, EZH2, PAPPA, NUSAP1, KIF24, NCAPD2, CDCA8, NCAPH, MELK, CPAP, PBK, GADD45A, CCNB2, KIF11, HERC6, SKA1, STAT1, ANP32E, BIRC5, TROAP, TRIM14, RNF19B, OAS2, H3C2, IRF7, H2AC13, UBE2T, SPAG5, CENPH, EXO1, CENPI, NT5DC2, MCM4, DBF4, TOP2A, CDA, STIL, ISG15, H2BC5, SRGN, ICAM1, CENPE, CLCA2, PSG9, HMMR, ECT2, DDX60L, DTL, ASPM, H1-0, MCM5, CEP55, CENPK, ARHGAP11A, IL13RA2, PARP14, H2AX, KIF4A, CCNA2, MCM8, NCAPG2, MKI67, TAP1, CENPA, LGMN, NUF2, CPEB2, RAD51AP1

Column: pone.0190275.s008.xlsx-Table_S5-Unnamed_1; pone.0190275.s008.xlsx-Table_S5-Unnamed_2
Caption: to be induced early in the reprogramming process, as well as key pluripotency-associated genes (**S5 Table**)  Selection of pluripotency-associated genes and genes induced at early phases of cell reprogramming according to the major dynamic expression patterns during human iPSC generation.(XLSX)  Click here for additional data file
Genes (21): TWIST2, LEFTY2, CLDN3, ZEB2, LIN28A, GDF3, ZEB1, CRB3, DPPA4, FOSL1, SNAI2, LIN28B, ZFP42, CRIPTO, NANOG, EPCAM, OCLN, SALL4, TGFB1, UTF1, CDH1
